Paper: PMC5217039
Source: Rummagene, which extracts columns of genes from supplementary tables. Genes are given as human symbols even where the study used another organism, and not in the table's order.

Column: oncotarget-07-48577-s002.xlsx-Sheet1-Gene_refGene
Caption: 12, RB1 (n = 9), BRCA2 (n = 8), and ATM (n = 5) (**Supplemental Table 1**)
Genes (34): STK11, CDKN2A, MSH2, PTEN, ATM, WRN, MUTYH, RAD51C, PMS2, RAD50, PPM1D, MSH6, TP53, XRCC2, BLM, RB1, SNAPC1, TP53BP1, JARID2, CDH1, BRCC3, ERCC2, BRIP1, CHEK2, RAD51D, PALB2, BRCA1, RBBP8, SIRT1, NF1, BARD1, BRCA2, SETD2, BAP1
